Paper: PMC9478559
Gene lists read by software from the paper's tables and supplementary files (Rummagene). Names were converted to human gene symbols, whatever the organism studied; row order is not kept.

Column: fbioe-10-971739.nxml--Unnamed_1
Caption: I, II, III, and IV of the electron transport chain (ETC) were downregulated together (**Table 1**)  List of identified proteins involved in the mitochondrial electron transfer chain. Proteomic analysis was performed in triplicateATP5MGATP5MEATP6ATP5PFATP5F1BATP5F1AATP5ONDUFS8NDUFA5NDUFB9NDUFS7NDUFS1SDHCQCR7QCR2COX5BCOX4I1COX7A2COX7CCOX6B1COA3
Genes (21): ATP5F1A ATP5F1B ATP5ME ATP5MG ATP5PF ATP5PO COA3 COX4I1 COX5B COX6B1 COX7A2 COX7C MT-ATP6 NDUFA5 NDUFB9 NDUFS1 NDUFS7 NDUFS8 SDHC UQCRB UQCRC2

Column: DataSheet2.docx-1-Gene_names
Caption: Click here for additional data file
Genes (17): RPL11 RPL12 RPL15 RPL23 RPL24 RPL7A RPLP0 RPLP2 RPS11 RPS12 RPS14 RPS19 RPS25 RPS3A RPS6 RPS8 RPSA

Column: DataSheet1.xlsx-Proteomics-Gene_names
Caption: Click here for additional data file
Genes (1705): A1CF AADAC AAMDC AARS1 AASDHPPT ABAT ABCB1 ABCB11 ABCB6 ABCD3 ABCE1 ABHD10 ABHD12 ABHD14B ABI1 ABRACL ACAA1 ACAA2 ACAD10 ACAD11 ACAD9 ACADM ACADS ACADSB ACADVL ACAT1 ACAT2 ACBD3 ACBD5 ACIN1 ACLY ACO1 ACO2 ACOT13 ACOT8 ACOX1 ACOX2 ACP1 ACSF2 ACSF3 ACSL3 ACSL4 ACSL5 ACSS1 ACTB ACTG1 ACTN1 ACTN4 ACTR1A ACTR1B ACTR2 ACTR3 ADA ADAM10 ADD1 ADD3 ADH4 ADH5 ADI1 ADK ADRM1 ADSL ADSS2 AFDN AFG3L2 AFP AGFG1 AGK AGMAT AGPAT1 AGPS AGR2 AGT AHCY AHNAK AHSA1 AIFM1 AIMP1 AIMP2 AIP AK1 AK2 AK3 AK4 AKAP1 AKAP7 AKR1A1 AKR1B1 AKR1C3 AKR7A2 ALDH16A1 ALDH18A1 ALDH1A1 ALDH1B1 ALDH2 ALDH3A2 ALDH5A1 ALDH6A1 ALDH7A1 ALDH9A1 ALDOA ALDOC ALG13 ALKBH5 ALYREF AMACR ANK3 ANO6 ANP32A ANP32B ANP32E ANPEP ANXA11 ANXA13 ANXA3 ANXA4 ANXA5 ANXA7 AP1B1 AP1G1 AP1M1 AP1S1 AP2A1 AP2A2 AP2B1 AP3B1 AP3D1 APEH APEX1 API5 APMAP APOA1 APOA2 APOA4 APOB APOC3 APOE APOM APPL2 APRT ARAP1 ARCN1 ARF4 ARF6 ARFGAP1 ARHGAP1 ARHGAP17 ARHGAP18 ARHGDIA ARHGEF16 ARID3A ARL3 ARL6IP1 ARL6IP5 ARPC1B ARPC2 ARPC3 ARPC5 ARRB1 ARSL ASAH1 ASL ASPH ASS1 ATAD1 ATIC ATL2 ATL3 ATOX1 ATP1A1 ATP1B1 ATP1B3 ATP2A2 ATP5F1A ATP5F1B ATP5F1C ATP5F1D ATP5ME ATP5MG ATP5MK ATP5PB ATP5PD ATP5PF ATP5PO ATP6V0C ATP6V0D1 ATP6V1A ATP6V1B2 ATP6V1C1 ATP6V1E1 ATXN10 ATXN2L B2M BABAM2 BANF1 BAX BCAM BCAP31 BCAS2 BCAT2 BCCIP BCKDHA BCKDHB BDH1 BET1 BKGD BLOC1S6 BLVRB BPHL BPNT1 BPNT2 BRCC3 BRI3BP BSDC1 BSG BTF3 BZW1 BZW2 C19orf33 C1QBP C8orf82 CAB39 CACNG6 CACYBP CAD CALR CALU CAMK2D CAND1 CANX CAP1 CAPN1 CAPN2 CAPNS1 CAPRIN1 CAPZA1 CAPZA2 CAPZB CARHSP1 CARM1 CASK CASP6 CASP8 CAST CAT CBR1 CBX1 CBX3 CBX5 CCAR2 CCDC124 CCDC43 CCDC47 CCL20 CCS CCT2 CCT3 CCT4 CCT5 CCT6A CCT7 CCT8 CD59 CD81 CD99 CDC37 CDC42 CDH1 CDH17 CDHR5 CDK5RAP3 CDKN2AIP CDV3 CEACAM1 CELF1 CERS2 CES1 CFDP1 CFL1 CFL2 CGN CHCHD3 CHDH CHERP CHMP1A CHMP2B CHMP4B CHORDC1 CHP1 CIB1 CIRBP CISD1 CISD2 CKAP4 CKB CLIC1 CLINT1 CLPTM1 CLTA CLTC CMC1 CMPK1 CNBP CNDP2 CNIH4 CNN2 CNPY2 COA3 COA6 COASY COG3 COLGALT1 COMT COPA COPB1 COPB2 COPE COPG1 COPS3 COPS4 COPS7B COPZ1 COQ8A COQ9 CORO1B CORO1C COX20 COX4I1 COX5A COX5B COX6B1 COX7A2 COX7C COXFA4 CPNE1 CPNE3 CPOX CPPED1 CPS1 CPSF2 CPSF6 CPSF7 CPT1A CPT2 CPVL CRADD CRAT CRK CRKL CROCC CRTAP CRYL1 CRYZ CS CSE1L CSRP1 CSTB CTCF CTNNA1 CTNNA2 CTNNB1 CTNNBL1 CTNND1 CTSA CTSB CTSC CTSD CTSH CTSZ CTTN CUTA CWC15 CXADR CYB5A CYB5B CYB5R1 CYB5R3 CYC1 CYP27A1 CYP2S1 CYP2W1 CYP51A1 D2HGDH DAD1 DAP3 DARS1 DARS2 DAZAP1 DBI DBNL DBT DCPH1 DCPS DCTN2 DCTN5 DCXR DDAH1 DDAH2 DDC DDI2 DDOST DDRGK1 DDX1 DDX17 DDX21 DDX39B DDX5 DDX6 DECR1 DEK DENND10 DENR DGAT1 DHCR7 DHODH DHRS11 DHRS7 DHRS7B DHTKD1 DHX15 DHX8 DHX9 DIABLO DIAPH1 DKC1 DLAT DLD DLST DNAJA1 DNAJA2 DNAJA3 DNAJB11 DNAJC11 DNAJC2 DNAJC3 DNAJC5 DNM1L DNM2 DNPEP DNPH1 DPCD DPP3 DPP4 DPY30 DPYSL2 DRG1 DRG2 DSG2 DSP DSTN DUSP3 DYNC1H1 DYNC1I2 DYNLL1 DYNLL2 DYNLT1 ECH1 ECHDC1 ECHS1 ECI2 EDC4 EDF1 EEA1 EEF1B2 EEF1D EEF1G EEF2 EFTUD2 EGLN1 EHD1 EHHADH EIF2B1 EIF2S1 EIF2S2 EIF3A EIF3B EIF3D EIF3E EIF3F EIF3I EIF3J EIF3K EIF3M EIF4A1 EIF4A2 EIF4A3 EIF4E EIF4G1 EIF4G2 EIF4H EIF5 EIF6 EIPR1 ELAVL1 ELOB ELOC ELOVL1 EMD EML4 ENDOD1 ENO1 ENO2 ENOPH1 ENTPD5 ENTPD8 EPCAM EPHX1 EPHX2 EPN1 EPPK1 EPRS1 EPS8 EPS8L2 ERAP1 ERBIN ERGIC1 ERH ERLIN1 ERLIN2 ERO1A ERP29 ERP44 ESD ESPN ESYT1 ESYT2 ETFA ETFB ETHE1 EWSR1 EXOC5 EZR F11R FABP1 FABP5 FAF2 FAH FAHD1 FAM162A FAM3C FARSA FARSB FASN FASTKD4 FAU FBL FBLL1 FBP1 FBXO2 FCGRT FDPS FDX1 FDXR FEN1 FH FIS1 FKBP11 FKBP1A FKBP2 FKBP3 FKBP4 FLII FLNA FLNB FLNC FLOT1 FN1 FN3K FNTA FTCD FTO FUBP1 FUBP3 FUCA1 FUCA2 FUS FXYD3 G3BP1 G3BP2 G6PD GAA GALC GALE GALK1 GALK2 GALM GALNT3 GAMT GANAB GAPDH GART GATD3 GBA1 GBE1 GBF1 GCA GCDH GCHFR GCN1 GCSH GDI1 GDI2 GFM1 GFPT1 GFUS GGA1 GGA2 GGCT GINM1 GIPC2 GLB1 GLDC GLG1 GLO1 GLOD4 GLRX GLRX3 GLRX5 GLS GMFB GMPS GNA11 GNAS GNB1 GNB2 GNG12 GNPDA1 GNS GOLPH3 GORASP2 GOSR2 GOT1 GOT2 GPA33 GPC3 GPD1 GPD2 GPI GPRC5A GPX4 GRB2 GRHPR GRPEL1 GSR GSS GSTA3 GSTK1 GSTO1 GSTP1 GSTZ1 GTPBP1 GTPBP4 H1-0 H1-10 H1-5 H4C1 HACL2 HADH HADHA HADHB HAGH HARS1 HCFC1 HDDC3 HDGF HDGFL2 HDHD3 HDHD5 HDLBP HEATR5B HEBP1 HEBP2 HEPH HEXB HGD HIBADH HIBCH HIGD1A HIGD2A HINT1 HINT2 HK2 HKDC1 HLA-A HM13 HMGB2 HMGB3 HMGCL HMGCS1 HMGCS2 HMGN1 HMOX2 HNMT HNRNPA0 HNRNPA2B1 HNRNPA3 HNRNPAB HNRNPD HNRNPDL HNRNPF HNRNPH1 HNRNPH2 HNRNPH3 HNRNPK HNRNPL HNRNPM HNRNPR HNRNPU HNRNPUL1 HP1BP3 HPRT1 HS1BP3 HSBP1 HSD17B10 HSD17B11 HSD17B12 HSD17B14 HSD17B2 HSD17B4 HSD17B8 HSDL2 HSP90AA1 HSP90AB1 HSP90B1 HSPA4 HSPA5 HSPA8 HSPA9 HSPD1 HSPE1 HTRA2 HUWE1 HYOU1 IARS2 IBA57 ICAM1 IDE IDH1 IDH2 IDH3B IDI1 IER3IP1 IFI30 IGF2BP1 IGF2BP2 IGF2BP3 IGF2R IL18 ILF2 ILF3 IMMT IMPDH2 INF2 INPP1 IPO4 IPO5 IPO7 IPO9 IQGAP1 IQGAP2 IRF3 ISOC1 ISOC2 IST1 ITGAV ITGB1 ITPA ITPR3 IVD JUP KARS1 KATNAL2 KGD4 KHDRBS1 KHSRP KIF13B KIF5B KLC4 KPNA3 KPNA4 KPNB1 KRT18 L2HGDH LACTB2 LAD1 LAMB1 LAMB3 LAMP1 LAMP2 LAMTOR1 LAMTOR2 LAMTOR3 LAP3 LARP1 LARP4B LARS1 LARS2 LASP1 LBR LDHA LDHB LETM1 LGALS2 LGALS3 LGALS3BP LIMA1 LIN7C LMAN1 LMAN2 LMNA LMNB1 LMNB2 LMO7 LONP1 LPCAT3 LPGAT1 LPP LRBA LRPAP1 LRPPRC LRRC1 LRRC47 LRRC59 LRRFIP1 LSM2 LSM3 LSM5 LSM6 LSS LTA4H LUC7L LUC7L2 LY75 LYPLA1 LYPLA2 LZIC M6PR MACROD1 MACROH2A1 MAGED2 MAL2 MANF MAOB MAP2K3 MAP4 MAPK1 MAPK1IP1L MAPK3 MAPRE1 MARCKS MAT2B MATR3 MAVS MCCC1 MCCC2 MCTS1 MCU MDH1 MDH2 MDN1 ME1 ME2 MEAK7 MESD METAP1 MGMT MGST2 MGST3 MIF MIX23 MKKS MLEC MMUT MOGS MOV10 MPDU1 MPI MPST MPV17 MRPL1 MRPL10 MRPL12 MRPL28 MRPL39 MRPL40 MRPL41 MRPL44 MRPL46 MRPL49 MRPL55 MRPS27 MRPS30 MRPS31 MRPS35 MRPS5 MRPS7 MSI2 MT-ATP6 MT-CO2 MTAP MTCH2 MTDH MTHFD1 MTPN MTREX MTTP MTX1 MTX2 MUC13 MVD MVP MYDGF MYH10 MYH14 MYH9 MYL6 MYO15B MYO18A MYO1C MYO1D MYO6 MYO7B NAALADL2 NACA NADK2 NAGA NAMPT NANS NAP1L1 NAP1L4 NAPA NAPRT NARS1 NAXE NBEA NCEH1 NCKAP1 NCSTN NDRG1 NDRG3 NDUFA12 NDUFA5 NDUFA8 NDUFA9 NDUFAB1 NDUFB10 NDUFB4 NDUFB9 NDUFS1 NDUFS3 NDUFS7 NDUFS8 NDUFV1 NDUFV2 NECTIN2 NEDD4 NELFB NEU1 NFS1 NFU1 NHERF1 NHP2 NIBAN2 NIPSNAP1 NIPSNAP3A NIT1 NIT2 NLN NLRP13 NME1 NMT1 NNT NONO NOP56 NOP58 NPC1 NPC2 NPEPPS NPLOC4 NPM1 NPM3 NQO2 NRBP1 NSDHL NSF NSFL1C NSUN2 NT5C NUBP2 NUCB1 NUCLEOLIN NUDT16 NUDT21 NUDT5 NUMA1 NUP155 NUP62 NUTF2 NXN OARD1 OAT OCIAD1 OCLN ODR4 OGDH OLA1 OPA1 OPTN OS9 OSTC OTUB1 OTUD6B P4HA1 P4HB PA2G4 PABPC1 PABPN1 PACSIN2 PACSIN3 PAFAH1B1 PAFAH1B2 PAFAH1B3 PAICS PAIP1 PAK1 PAPSS1 PAPSS2 PARK7 PARP1 PBDC1 PBLD PBXIP1 PC PCBD1 PCBP1 PCBP2 PCBP3 PCCA PCCB PCK2 PCMT1 PCNA PCNP PCYOX1 PDCD10 PDCD5 PDCD6IP PDHA1 PDHB PDHX PDIA3 PDIA4 PDIA6 PDK1 PDLIM1 PDLIM2 PDLIM5 PDPR PDXK PEBP1 PECR PEPD PES1 PEX11G PEX14 PEX19 PEX3 PFDN1 PFDN2 PFDN5 PFKL PFKP PFN1 PGAM1 PGD PGK1 PGLS PGM1 PGM2 PGM3 PGP PGRMC1 PGRMC2 PHB1 PHB2 PHGDH PHPT1 PHYH PIGS PIGU PIN4 PITPNA PKM PKP2 PKP3 PLA2G12B PLAC8 PLCB3 PLEC PLIN2 PLIN3 PLOD2 PLPBP PLS1 PLS3 PMM2 PMPCA PMPCB PNP PNPO PNPT1 POF1B POFUT1 POLDIP2 POLR2E POLR2H PON2 POR PPA1 PPA2 PPIA PPIB PPID PPIF PPIL1 PPL PPM1G PPME1 PPP1CA PPP1CB PPP1CC PPP1R7 PPP2R1A PPP4R3B PPP5C PPP6R2 PPP6R3 PRCP PRDX1 PRDX2 PRDX3 PRDX4 PRDX5 PRDX6 PREP PRKAR2A PRKCSH PRKDC PRKRA PRMT5 PRODH PROM1 PRPF19 PRPF8 PRR15 PRRC1 PRSS8 PRXL2A PSAP PSMA1 PSMA2 PSMA3 PSMA4 PSMA5 PSMA6 PSMB1 PSMB2 PSMB3 PSMB4 PSMB5 PSMB6 PSMB7 PSMC1 PSMC2 PSMC3 PSMC4 PSMC5 PSMC6 PSMD1 PSMD10 PSMD11 PSMD12 PSMD13 PSMD14 PSMD2 PSMD3 PSMD4 PSMD5 PSMD6 PSMD7 PSME1 PSME2 PSMF1 PSMG1 PSPC1 PSPH PTBP1 PTCD3 PTER PTGES3 PTGR1 PTGR2 PTK2 PTMA PTMS PTPA PTPMT1 PTPN1 PTPN11 PTPN6 PTRHD1 PTTG1IP PUF60 PURA PVR PXN PYCR1 PYCR2 PYGB PYGL PYM1 QDPR QPRT RAB10 RAB14 RAB18 RAB1A RAB21 RAB29 RAB4A RAB5B RAB5C RAB6C RAB7A RAC1 RACK1 RAD23A RAD23B RALY RAN RANBP1 RARS1 RBBP4 RBBP9 RBKS RBM14 RBM25 RBM39 RBM47 RBM8A RBP2 RBP4 RCC1 RCC1L RCN1 RCN2 RDH11 REEP6 RER1 RETREG3 RGN RHOA RHOC RHPN2 RIDA RNF114 RNH1 RNPEP RNPS1 RO60 RPA1 RPA2 RPE RPIA RPL10 RPL10A RPL11 RPL12 RPL13 RPL14 RPL15 RPL18 RPL19 RPL21 RPL22 RPL23 RPL23A RPL24 RPL27 RPL27A RPL28 RPL3 RPL30 RPL32 RPL35A RPL36 RPL4 RPL5 RPL6 RPL7 RPL7A RPL8 RPL9 RPLP1 RPLP2 RPN1 RPN2 RPRD1B RPS11 RPS12 RPS13 RPS14 RPS15 RPS15A RPS16 RPS17 RPS18 RPS19 RPS2 RPS20 RPS21 RPS23 RPS25 RPS27 RPS28 RPS3 RPS3A RPS4X RPS5 RPS6 RPS6KA3 RPS7 RPS8 RPS9 RPSA RRBP1 RRS1 RSF1 RSL1D1 RTCB RTN3 RTN4 RTRAF RTTN RUVBL1 RUVBL2 S100A10 S100A11 S100A14 S100A6 S100P SAE1 SAP18 SARNP SARS2 SCARB1 SCARB2 SCCPDH SCFD1 SCP2 SCRN1 SCRN2 SDC4 SDHA SDHB SDHC SEC13 SEC22B SEC23A SEC23IP SEC24A SEC24C SEC31A SEC61B SEC61G SEC63 SEL1L SELENBP1 SELENOI SEPHS2 SERBP1 SERPINB1 SERPINB6 SERPINH1 SF1 SF3A1 SF3A3 SF3B1 SF3B2 SF3B3 SF3B5 SF3B6 SFN SFPQ SFXN1 SFXN3 SGPL1 SH3BGRL SH3BGRL3 SH3GL1 SHMT1 SHMT2 SI SIAE SIRT3 SIRT5 SKIC2 SKIC8 SKP1 SLC11A2 SLC15A1 SLC16A1 SLC1A5 SLC25A1 SLC25A11 SLC25A13 SLC25A15 SLC25A20 SLC25A24 SLC25A3 SLC25A4 SLC25A5 SLC25A6 SLC26A2 SLC27A2 SLC27A3 SLC2A1 SLC2A5 SLC30A1 SLC37A4 SLC3A1 SLC3A2 SLC44A1 SLC75A1 SLIRP SMC1A SMYD5 SNAP23 SND1 SNF8 SNRNP200 SNRNP70 SNRPA SNRPA1 SNRPC SNRPD1 SNRPD2 SNRPD3 SNRPE SNRPF SNTB1 SNU13 SNW1 SNX12 SNX2 SNX3 SNX5 SNX6 SOD1 SOD2 SORBS1 SORD SORL1 SPAG9 SPATS2L SPCS1 SPCS3 SPR SPTAN1 SPTBN1 SQOR SRI SRP14 SRP54 SRP68 SRP72 SRP9 SRPRB SRRM1 SRRT SRSF1 SRSF2 SRSF3 SRSF7 SSB SSBP1 SSR1 SSR3 SSR4 SSRP1 STARD10 STAT3 STAU1 STIP1 STOM STOML2 STRAP STT3A STX3 STX4 STX7 STXBP2 SUB1 SUCLA2 SUCLG1 SUCLG2 SUGT1 SULT1B1 SULT2A1 SUPT16H SURF1 SURF4 SUSD2 SYAP1 SYNCRIP TACO1 TAF15 TAF4 TAGLN2 TALDO1 TARS1 TBCA TBL2 TCP1 TECR TES TFAM TFG TFRC TGM2 THOC2 THOC6 THRAP3 THYN1 TIMCC TIMM13 TIMM44 TIMM50 TIMM8A TIMM9 TKT TLN1 TM9SF2 TM9SF3 TM9SF4 TMBIM1 TMED10 TMED2 TMED4 TMED5 TMED9 TMEM109 TMEM126A TMEM181 TMEM205 TMEM33 TMEM97 TMOD3 TMPO TMPRSS6 TMSB10 TMSB4X TMT1A TMT1B TMX1 TMX2 TNPO1 TNPO3 TOLLIP TOM1 TOM1L2 TOMM20 TOMM22 TOMM34 TOMM40 TOMM6 TOMM7 TOMM70 TOP1 TP53I3 TPD52 TPD52L2 TPI1 TPM1 TPM3 TPM4 TPP1 TPR TPT1 TRA2B TRAP1 TRIM25 TRIM28 TRIP10 TRMT10C TRMT112 TRPC4AP TSFM TSLIG3B TSN TSPAN8 TST TSTD1 TTC38 TTLL12 TUBA1B TUBA4A TUBB TUBB8 TUFM TWF1 TXN TXN2 TXNDC12 TXNDC17 TXNDC5 TXNL1 TXNRD2 U2AF2 U2SURP UAP1 UBA1 UBA2 UBA3 UBE2I UBE2K UBE2L3 UBE2N UBE2O UBE2V2 UBE4A UBR4 UBXN4 UCHL3 UCHL5 UFC1 UFL1 UFM1 UGDH UGGT1 UGP2 UQCRB UQCRC1 UQCRC2 UROD USH1C USO1 USP14 USP15 USP39 USP5 UTS2 VAMP8 VAPA VAPB VASP VAT1 VAV2 VBP1 VCL VCP VDAC1 VDAC2 VDAC3 VIL1 VKORC1 VMP1 VPS26A VPS28 VPS29 VPS35 VPS36 VPS4A VSNL1 VTA1 VTN WASL WDFY1 WDR1 WDR12 WDR49 WDR5 WDR82 XPNPEP1 XPO1 XRCC5 XRCC6 XRN2 XTBD1 YAP1 YARS1 YARS2 YIPF2 YWHAB YWHAE YWHAG YWHAH YWHAQ YWHAZ ZC3H14 ZC3H18 ZC3H4 ZFR ZMPSTE24 ZNF207
